Paper: PMC5470989 (part 4 of 11)
Gene lists read by software from the paper's tables and supplementary files (Rummagene). Names were converted to human gene symbols, whatever the organism studied; row order is not kept.

Column: oncotarget-08-34534-s007.xlsx-LIHC-Symbol
Caption: the numbers of DE genes between highly-advanced and lowly-advanced cancers. Supplementary Tables 8 and **9**
Genes (276): ACOX2, ASGR1, CYP3A7, ITIH3, FETUB, SLC38A3, SRD5A2, SLC27A5, HPX, AKR1C4, HOMER2, SLC7A9, CDHR5, C8B, APOA2, RHCE, VTN, DEFB132, F7, SERPINF2, FGA, CFHR4, SYBU, SLC25A18, SLC16A2, ARG1, PRAP1, PRODH2, IL1RN, TRPM8, HJV, SERPINA3, CNGA1, SDS, TTC39C, CYP4A11, SLC10A1, ASGR2, EHHADH, CYP4A22, ABCG5, F13B, IFNLR1, HGD, ADH4, HMGCS2, SLC22A3, FST, CLEC3B, ADH6, F2, DHRS1, AGMO, ABCA6, F5, AMDHD1, ADHFE1, CYP7A1, FMO3, RGN, CYP2A6, MLXIPL, MST1, RND1, PCK1, APOM, FGGY, SERPING1, APOC3, SLC22A10, CCR7, CYP4F3, F12, TCP10L, CFH, OTC, GBA3, CYP2C19, PLGLB2, HAO1, SPP2, CYP2C9, CPB2, CPS1, ACY3, MASP2, ALB, AKR1D1, NTN1, ACSM2A, IL27, PLA2G12B, AMBP, LECT2, CPN2, CFHR1, HSD17B6, TMPRSS6, GPT, APOC2, SLC22A1, ACOT12, HPD, ANXA10, UGT2B10, KNG1, CYP2B6, APOC4, FBP1, AKR7A3, SHMT1, PROC, HRG, GPLD1, BMERB1, HAAO, PLIN5, PON3, ASPDH, ETNPPL, SLC17A4, UGT2B7, ABAT, UROC1, AQP7, HPR, SLC17A2, ABCB11, ITIH1, RDH16, PIGR, SULT1A1, SAA4, ABCA9, HPN, F9, CFHR5, AKR7L, CASQ2, FAAH2, SLC2A9, DMGDH, SLC30A10, SLCO1B1, PON1, IDO2, STAG3, XDH, RBP4, UGT2B4, MLIP, RIDA, SERPINC1, MAT1A, SLC6A1, MYO16, HP, OSGIN1, ACSM2B, RARRES2, GLYAT, TAT, AGXT2, GJB1, DPYS, SEC16B, GSTA2, PLG, NR1I3, G6PC1, EPHX1, TTR, GADD45G, GSTA1, LDHD, SERPINA10, SERPINA6, ALDH7A1, SULT2A1, TMEM220, AFM, CLDN14, TRIM55, CYP2C8, UPB1, SCML4, RAMP3, APOH, CCL14, TSKU, IFIT1, LEAP2, SLC25A15, GFRA2, ALDH1L1, CCL15, SLC2A12, CYP27A1, GNA14, SERPINA4, ACMSD, AZGP1, ADRB2, PROZ, CLDN7, IYD, GLYATL1, FMO5, LPA, SERPINA7, ANGPTL3, SELP, APOC1, RAMP1, CUX2, PKLR, ESPN, MOV10L1, ALDH1A1, AADAC, C8G, TMEM171, PCK2, PLEKHG7, SLC27A2, PAH, TEKT5, APOF, BTNL9, SARDH, TFR2, ITIH4, PIPOX, C4BPA, GPD1, CYP2A7, AGXT, ANG, SLC2A2, CYP3A4, CFHR2, GBP7, SUGCT, FGG, TM4SF4, UGT2B15, SLC38A4, FTCD, NECAB2, CYP3A43, ALDH8A1, BDH1, ALDOB, DNAH6, FGB, ZMYND12, BHMT2, NR1I2, CCL16, KLF15, C4BPB, SULT1A2, SLC46A3, GLTPD2, SLC22A25, ACKR1, CHAD, A1BG, CECR2, CD5L, GNMT, TM4SF5, CFHR3, RORC, C1S, LIMS2

Column: oncotarget-08-34534-s007.xlsx-LUAD-Symbol
Caption: the numbers of DE genes between highly-advanced and lowly-advanced cancers. Supplementary Tables 8 and **9**
Genes (54): PNOC, DERL3, RNASE1, MEI1, CRYGN, NUGGC, ZNF80, COL9A2, STAP1, CD27, FCRL3, FCRL2, TMEM130, CD19, LAX1, VPREB3, GPRIN2, MS4A15, CD79A, SPIB, CKMT2, POU2AF1, CLUL1, CLCNKA, ITGAD, CIMAP3, IRF4, CLEC17A, NIBAN3, TNFRSF13B, TNFRSF13C, FCRL1, JSRP1, TNFRSF17, FCRLA, CD79B, CXCR5, TMPRSS2, BLK, CR2, MS4A1, AMPD1, FCRL5, AMY2B, SLC18A2, FDCSP, DHDH, JCHAIN, PATL2, GZMK, RUFY4, OPRK1, CCDC154, MZB1

Column: oncotarget-08-34534-s007.xlsx-THYM-Symbol
Caption: the numbers of DE genes between highly-advanced and lowly-advanced cancers. Supplementary Tables 8 and **9**
Genes (415): GPR174, ERVFRD-1, GAPT, SELPLG, SCN3A, PTBP2, GPC2, ESR2, KCNJ4, SNRK, MYO1G, RGL4, RAG1, STK17B, CD8A, CCR8, KCTD19, KLF13, IL2RG, CD69, CD3G, TET1, NDST3, LTF, CD3E, LAX1, CD96, CAMK4, ELOVL4, HSD17B13, DMC1, EIF4E3, RAB37, FBLN5, ZNF492, SH2D3C, FBXL12, ITPRIPL1, WIPF1, AGAP2, CNTRL, UCP2, SUSD3, RORC, PIM1, HACD4, MLLT3, NXPE3, SCN11A, TMIGD2, ITGAL, KLHL32, DNTT, DGKE, FCHO1, ITGB2, LRRC14B, PAFAH2, TXK, PIK3R5, CD2, RHOH, AKNA, NINL, EPB41, HACD1, RBM24, TNFAIP8, DOCK2, C11orf21, MFNG, C16orf54, SCN4A, ZNF22, UNC5CL, JAKMIP2, ARL11, RUBCNL, FLI1, FADS1, FAM78A, ARHGAP45, PCSK5, ZNF763, TSPOAP1, CD247, GLIPR1, UBE2J1, ABCC2, SASH3, SKAP1, UBASH3A, ADGRF3, MYO7B, P2RY8, P2RX1, DENND1C, CD1E, CD79A, RTP5, IL16, MTF2, ZNF491, KCNK10, VAMP1, NUCB2, SLFN11, RASSF5, FMNL1, ZNF280D, SIT1, CYP2U1, RFTN1, LCP1, SPMIP4, PITPNC1, CCDC17, MYO15B, LCP2, LY9, PRKCB, CD7, GALM, ARHGAP9, LRRC8D, NIPSNAP3B, CDR2, KBTBD8, HPDL, PLAC8, GKAP1, CHD1, WNT8B, BIN2, CR2, SLAMF1, SIAH3, CORO1A, GPA33, CARMIL2, NECAB1, MCHR1, C20orf203, VNN2, THEMIS, JARID2, TAGLN3, SIDT1, OPALIN, CREB3L3, FYB1, ZNF415, S100Z, CCR9, RFXAP, GPR55, CLEC2B, GATA3, KIF21B, ATP2A3, STAP1, ELMO1, KCNA3, IL9R, SH2D1A, BAHCC1, LIPE, DGKA, INTS6L, FCHSD1, EVL, SLC7A6, LZTFL1, MICB, AXIN2, ZNF98, ARPP21, ZNF572, GIMAP2, CD1C, ZAP70, RGPD1, TCF7, IL7R, TBC1D1, LTB, CHRNA3, RAG2, GAB2, TESPA1, TSKS, PARP15, NCKAP1L, SLC8B1, LMNB1, LRRC34, TEC, LCT, LAIR1, SSTR3, FCMR, ITGA4, ZNF665, CACNA2D4, CHRNA5, SLC43A2, RUNX2, SPNS3, CRIP3, CCDC88A, GPR18, TRDMT1, KAT2B, IPCEF1, ICOS, IGLL1, MYBL1, LDLRAD4, ST3GAL6, ABCD3, SPN, SSH2, ZNF101, MAL, GP1BA, FNBP1, TFAP2E, DPPA4, ZEB1, DOCK8, FBXO5, GDF11, TRAF3IP3, GP5, KLHL6, RTKN2, TMEM71, MDM4, ARRDC5, SLC7A3, WAS, DEFA1B, EVI2B, ADAMTS17, GNE, PLCH1, PSIP1, VAV1, PRRT4, TOP2B, ATP8A1, PTER, GIMAP6, ARHGEF6, MS4A1, NFE2, TBC1D10C, CD1A, IKZF2, RAC2, GLRX, LPXN, ZNF69, ALOX5AP, MAP4K1, SLA2, WNT1, SLAIN1, PIK3CD, PIK3CG, RASGRP2, FLT3, ACAP1, TNFSF8, GRAP2, SELL, FYCO1, IKZF1, GAB3, LEF1, PALM2AKAP2, RIPOR2, HDAC7, RGS10, DOCK11, NIBAN3, SBF1, XBP1, SLIT1, LBR, IL12RB1, ZFP69, ARHGAP30, FERMT3, CLEC9A, EVI2A, SATB1, GALNT7, PRKACB, TFPI2, PEX5L, SCN7A, EPDR1, ETS1, HSD17B11, CARD11, EDEM1, LBH, DGKD, PTK2B, RESF1, ODF2L, TMEM156, SNX20, ARHGDIB, ZNF681, CD1B, ZNF737, PTPN22, TTC7A, NAT1, TRAT1, BLK, ITK, CEP128, FRAT1, STEAP1B, PADI4, PTPN7, LIMS2, FGD3, HEMGN, MYB, NMT2, KLF12, ZNF439, DRC7, MAPRE2, PVRIG, PTCRA, CCDC69, EEPD1, GPSM3, ACER1, PYGM, SLC22A16, ITPR2, VILL, SLC6A20, MZB1, RCSD1, CERKL, KCNAB3, PSD4, CD37, CXCR4, ICAM3, JCHAIN, ASTL, TREML1, TREML2, MAP2K6, ZKSCAN7, TMEM26, BACH2, TTC24, GRK5, TMPO, GYPE, SMIM24, SYNE3, CNR2, CD53, PELI2, PBRM1, TLR7, TAGAP, TOX, IL36A, PTGDR2, BMPR1B, SERPINB9, VIM, MTA3, ERAP2, LCK, TCF12, CD4, RASGRP1, NEIL1, PTGER2, DPP4, GNG2, CMTM3, ARHGAP15, PASK, CD5, CRACR2A, NLRC3, GFI1, PIK3C2B, LINGO4, PTPRC, HSF5, AFF3, CEBPE, TARP, SEC31B, PCDH9, NRROS, RNF125, PARVG, SIPA1, TSPAN32, ZNF208

Column: oncotarget-08-34534-s007.xlsx-THCA-Symbol
Caption: the numbers of DE genes between highly-advanced and lowly-advanced cancers. Supplementary Tables 8 and **9**
Genes (139): PLEKHD1, DPP10, DPP6, KCNK16, CD38, COL25A1, DEPTOR, SPX, SELENOV, SPMIP5, KIT, EXOC3L2, DIO2, CUX2, KCNAB1, KCTD8, PSAT1, RYR2, IYD, DIRAS2, ABCC8, DMRT3, CARTPT, DGKI, KCNE3, VIPR1, KIF19, SLC26A4, TRPM3, SORCS1, MT1F, IPCEF1, COLEC11, ZMAT4, HGD, OCA2, GLDC, SEMA3D, DNASE1L3, MRO, PDE10A, RPH3A, KIF1A, MAPK4, AVPR1A, ZNF560, ZNF536, AGTR1, TBX22, CA4, LRRC4, LGI3, ETNPPL, SHISA6, EBF4, CNMD, STXBP5L, BEX1, TPO, ELAPOR1, PKNOX2, PKHD1L1, PCDHGA3, SORBS2, SIGLEC8, NKX2-3, ZNF804B, UNC5D, NALF2, IGDCC3, SFTPC, FLRT1, LINGO2, GPR83, NUGGC, FOXP2, SLC10A4, IRX6, ABTB3, CLCNKB, FAM167A, CHRNA4, DNALI1, SLC26A7, KIF5A, SPATA18, CLCNKA, SLC4A4, CDH16, RBM20, SOSTDC1, NEB, FZD9, H4C8, WSCD2, EDN3, TMEM139, GRIK4, USP44, PDE7B, ABCG2, TRIM58, KIF5C, TFF3, SLC5A8, CETP, B4GALNT2, ANGPT1, FOXJ1, HS6ST3, NWD1, DIO1, TRPV6, GNA14, IQGAP2, GABRB3, WNT4, CYP26B1, LRP2, MT1G, FHL1, CD36, SLC14A2, CWH43, HLF, FGF12, RANBP17, GATA5, BTBD17, MPPED2, FER1L6, KCNJ13, KHDRBS2, COL9A3, QRFPR, LRP1B, TFCP2L1, GABRG1, IRS4

Column: oncotarget-08-34534-s007.xlsx-UCEC-Symbol
Caption: the numbers of DE genes between highly-advanced and lowly-advanced cancers. Supplementary Tables 8 and **9**
Genes (378): ANKUB1, ADRA2A, CIBAR2, FCER1A, CAPN8, COL21A1, CFAP161, CFAP73, STX19, SYTL1, SAT1, C19orf18, PLA2G10, SLC25A35, NPDC1, SRPK3, ST6GALNAC1, ELAPOR1, SLC26A9, CCNO, SPA17, OR51E2, SLC1A2, GRIA2, AGR2, BCL2L15, ERICH3, DCST2, SELENBP1, AGBL2, LEF1, CALN1, MPPED2, RSPH10B2, TRIM31, KLK14, FUT3, STOML3, PTPRR, DRC5, SPATS1, CA8, SPRY3, GDF5, CSF3, FAIM2, CPNE7, GAS2L2, CRIPTO, SCGB1D4, GREM2, DNAAF1, DUOX1, ANKK1, CFAP65, DMBT1, PCP2, PLEKHS1, ANO1, SLC43A1, DNAH9, RP1, CRIPTO3, ENTPD3, SPATA18, DYNLRB2, CDHR4, NALF1, TREH, RANGRF, ZMYND10, CA12, NXF3, MUC13, SERPINA5, FAM13C, LDLRAD1, CFAP100, RNF183, TFF3, APOBEC4, RAET1E, TRPM4, ANKFN1, LENG9, SLC1A1, CA6, FGL1, C6orf141, MAP3K19, MS4A8, GRIN1, AMT, ENTREP1, IHH, MROH9, SLC40A1, SEMA3E, ANAPC4, TEKT3, CFAP107, DNAH6, SLC47A1, TUBA3D, CUBN, ERMN, SLC46A2, CAPN6, HSD17B2, CREB3L1, TSNAXIP1, KISS1, PGR, PODXL, DLX6, EPPIN, SIDT1, NXNL2, CFAP276, C6orf52, DNAI7, SHISA6, LRRC26, ESR1, HNF1A, ADAMTS8, GREB1, FOLH1, DTHD1, ORM2, ODAD4, ARMH1, ADGB, ADCYAP1R1, ADAMTS6, CCDC160, SLC44A4, ALPP, SOX17, COBL, CCDC33, NWD1, SCGB2A1, SERINC2, CIMAP3, CFAP58, AGR3, PLA2G4A, PHYHD1, LINGO4, SERPINA6, CABCOCO1, ROPN1L, APOD, GCNT3, DISP3, SERPINA4, HGD, C22orf15, DEFB4A, TMED6, C4BPA, TEKT1, GOLT1A, ELP3, ANKRD22, MTLN, RSPH4A, SERPINA1, CCDC170, RIBC1, LHFPL7, PZP, ELF5, CFAP45, SEC16B, ASRGL1, PLPP2, RBM24, OVGP1, MCF2L, ADH6, CD1E, TENT5C, IL5RA, SPAG8, GABRP, AZU1, TJP3, SPDEF, MIA, ROBO2, PIK3R1, SACK1E, GLYATL2, DCDC2B, FCRL2, SPINK4, SCGB1D2, ACSM1, FUT6, ALDH1L1, ADAMTS19, ALDH3B2, MYCBPAP, PGCKA1, C9orf152, ORM1, CXCL2, SERPINA11, CCDC60, SAXO2, DLEC1, CFAP43, TNNI3K, LRRC36, PLIN5, ADAM28, CD1A, RASGRF1, RUBCNL, LRRC46, ZG16B, MMEL1, HOXB3, MYCN, RIIAD1, MFAP3L, DYNC1I1, CNGA4, ASB12, HOMER2, DLX5, GLYCTK, MSX2, CEACAM1, GGT6, HSD17B3, TRMT9B, DNAH12, SLC5A1, CLXN, FOXA2, XG, PLEKHG7, TPPP3, MRAP2, GRAP, FUT2, TTLL10, FUT5, UBXN10, C16orf89, CITED4, PKDCC, GALNT4, TUBA3E, CD1C, CWH43, HOXB8, PYY, MUC5B, ENTPD2, TP53AIP1, FRMPD2, CATSPERD, EYA2, C4BPB, STAP2, VWA3B, SLC15A2, SRD5A2, SORBS2, ITPRID1, TMPRSS2, DNAJB13, CEL, KCNRG, C5AR2, NME5, ATP2C2, ANKRD66, SERPINA3, REEP6, NEIL1, NT5E, WFDC2, CTSE, DACT2, RAB25, NHLRC4, HES5, SLC6A14, CXCL3, TXK, TMC5, ENKUR, LTF, RBBP8NL, CDHR3, TMEM101, CES3, CDC20B, DEGS2, HOXB6, NOXA1, TMEM114, LRG1, TTC21A, MMP26, RORC, PALMD, KCNK6, CREB3L4, MSX1, LRRC18, ERLN, WFDC6, CPM, CDHR1, CCDC17, UPK1B, CST4, AKAP19, ART3, LMNTD1, NPAS3, MLPH, IL20RA, HSF4, MYRIP, IL33, VWA3A, KLK11, FAM216B, BICDL2, COL28A1, CYP4X1, DNAAF6, LRRC71, GGTA1, TMPRSS13, EDN3, SAXO4, ODAM, ACSL5, DRC3, LIMS3, ARHGAP26, HOXB5, VMAC, CAPS, BCL2L14, POU2AF3, CFAP141, DOCK5, PPP1R1B, GAD1, LRRC74B, CFAP157, FBP1, STX18, PCSK9, PIGR, TMEM220, FMO5, SERPIND1, SRARP, FAM149A, ECT2L, SCNN1G, GPCPD1, PROM2, PKHD1L1, RSPH1, SNTN, CIMIP2B, CXCL17

Column: oncotarget-08-34534-s007.xlsx-OV-Symbol
Caption: the numbers of DE genes between highly-advanced and lowly-advanced cancers. Supplementary Tables 8 and **9**
Genes (19): NKTR, CCNL2, NUTM2F, ARVCF, TTF2, P2RY4, NBPF1, LY6G5B, SLC9A5, NINL, RGPD8, CCDC150, MSH5, DCAF4L1, LHX5, ZNF84, STK36, KLHL11, UCN2

Column: oncotarget-08-34534-s006.xlsx-ACC-Symbol
Caption: Supplementary Table 7 presents the numbers of DE genes between highly-advanced and lowly-advanced cancers. **Supplementary Tables 8**
Genes (395): DLGAP5, CKAP2L, ZNF93, TGM1, SYCP2, PLK4, COL7A1, KIF4A, ZMYND19, FARP1, ARHGAP33, LMX1B, CDC25C, PHF21B, TROAP, CDC20, TONSL, KCNJ14, TMEM121, UCN2, MEIS3, BARX1, CHAF1B, LYPD6, CYP2C18, NEMP1, ANKLE1, FBXL18, COL11A2, PODNL1, C21orf58, ZNF711, PDIA2, ISL2, C5orf34, CCDC18, VRK1, H2AX, UBE2T, ECT2, ENC1, AMH, KAZALD1, SGO2, ARK2C, LHX5, SOX11, IQCN, C4orf50, WDR62, CHRNA4, UHRF1, MYBL2, DEPDC1, CBARP, DDIAS, MMP14, AKR7L, FBXO43, NECTIN2, KIF20B, SNAPC4, TICRR, INPP5E, BUB1, ARHGEF39, MZT1, KCND1, RAC3, CCNA2, CDKN3, GNB3, RECQL4, CENPF, CEP89, KPNA2, BNIPL, ETV4, RAD51, ZWINT, DTL, SPC24, LTBP1, CENPA, RRM2, CTSV, BDKRB1, MUC1, NAT14, SLC26A6, HOXC13, DNA2, FOXE3, CNIH2, NUMBL, EME1, APOBEC3B, TCF3, NSMF, DMBX1, GPR153, DEPDC1B, RNASEH2A, COLGALT1, ASPM, DMKN, DHFR, KIF11, CLASRP, BUB3, CBS, EFNA2, CPT1C, RSKR, TRIM7, ASIC3, P2RY11, KIF14, DKK1, HES4, CDCA3, HAUS8, NDC80, RAD54L, DOLPP1, LMNB1, SGO1, NECTIN1, PYCR1, CCNF, PIP5KL1, RFC3, H2BC12, PHF19, CACNB3, LMO7, REC8, LHX3, SEC61A2, MAGED4B, TK1, COL20A1, TBX5, SLC23A3, COL5A1, KCNK7, BIRC5, EPOP, MAD2L2, C1QL4, KIF23, KIFC1, AUNIP, CYP2D6, WNK4, C9orf40, SUV39H2, CCDC78, CDT1, MEX3A, FANCD2, APOBEC3A, ARHGAP11B, FOXM1, TLCD3A, FEN1, MELK, POLR1E, KASH5, HOXC10, DIAPH3, CBFB, B4GALT2, ARTN, SLC27A3, LIG1, NECAB2, FANCB, EZH2, HOXC5, FANCI, DONSON, FSCN1, CCDC15, KLHL17, KIF2C, DNAJC9, IL11, GRIN3B, TRIP13, AURKB, LYG1, CRACD, ARHGAP11A, MCM5, CACNB1, EXO1, CTRL, H1-4, SHCBP1, NCAPD3, KLC2, REEP4, BRCA2, UBE2C, CBX2, NEK2, GRIN1, CDC45, CATSPERQ, TRAM2, NODAL, TACC3, STIL, DNAJB5, TEDC2, NUDT5, IZUMO1, FANCG, NUP188, POLQ, PBX4, HOXC11, POLD1, TWIST2, PALM3, PCLAF, STMN1, PDLIM7, MCM7, SSBP4, TMSB10, S1PR3, ADAM11, NXPH4, REM2, SPC25, HES6, BTBD6, E2F2, MASTL, CKS2, HES7, PTTG1, ZWILCH, FANCC, EMX2, TUBB6, CENPM, CDCA5, YBX2, GRM2, ORC6, CPAP, RFC4, RIPK4, OSBPL7, ZDHHC11, LMNB2, GPC2, TPX2, PCBP4, KIF4B, BCL2L12, SIX2, MAPK15, DDN, YJEFN3, CDCA2, CDH11, HROB, INHBE, ESPL1, SLC20A1, PCDHA2, PIF1, ASF1B, SRCIN1, CEP55, CDK1, SYCE2, SHMT2, HOXC6, PNMA2, KNSTRN, TUBB4B, CDC7, HOXC9, DMRT2, QRICH2, ACBD7, PRC1, FGF8, NCAPH, PKMYT1, CENPU, CCNB2, ATP2A1, MYLK2, CCNB1, MCM10, KIF18A, BICD1, ERCC6L, F12, POLE2, JPT1, MKI67, PSMC3IP, HJURP, ATAD5, ASPHD2, GTSE1, CENPN, CNKSR1, SACK1E, P3H1, EPHA6, CHTF18, PBK, MAP6D1, SLC34A3, CD99, KIF20A, GLI1, NELFB, HOXC8, RPL21, POC1A, RACGAP1, BUB1B, TUBB2A, MAGED4, PARPBP, PSRC1, LGALS4, PLXNA1, BORCS8-MEF2B, SLC9A5, ADAM8, BRICD5, SLITRK6, CENPI, CCDC17, CDCA8, ANGPTL4, CTHRC1, PHGDH, DCUN1D5, IRX4, NSG1, HELLS, FOXD1, KIF15, KIF18B, DDX39A, SAMD11, RASIP1, TMEM59L, NUF2, TFDP1, SMC4, PPFIA4, QPCTL, NCAPG, MPP2, ICAM5, ZNF273, QSOX2, ORC1, CDK2, KMT5C, PTCH2, SMIM45, HASPIN, GRIN2D, NCAPG2, HYAL3, ENTPD8, TOP2A, CENPL, DPF1, SULF2, SKA3, UBE2S, PLK1, SPAG5, DCAF15, RHEBL1, C11orf24, IQGAP3, TEDC1, CLDN15, XRCC3, RMI2

Column: oncotarget-08-34534-s006.xlsx-BLCA-Symbol
Caption: Supplementary Table 7 presents the numbers of DE genes between highly-advanced and lowly-advanced cancers. **Supplementary Tables 8**
Genes (1179): IL10, GALNT15, SLC2A3, FADS1, PDZRN4, TCF4, FOXL2NB, TUBB3, GTF2A1L, CD109, RARRES2, HRH2, CREB3L1, MGP, PLAAT5, ADAMTSL4, NLRP2, FGF2, TIPE3, DMD, RBM24, FKBP5, COL11A1, APLNR, FOXA3, EGR2, APOLD1, RBP7, TDO2, GNAO1, SERPINE2, ACTC1, PTGDS, MSC, PDLIM4, MAP7D3, BEND6, IGFBP6, SFRP2, ADAMTSL1, NPTX1, PTGS1, CCN1, REEP2, GALNT17, RNASE6, NPAS3, DIO2, GPR68, NUPR1, CDH11, ENPP1, PLA2G5, TMEM108, OSMR, DNAJC12, ACTA2, FPR1, SSC5D, FAM124A, MRO, FPR3, GPX8, GAS1, HMOX1, MYADM, FAM184A, IL11, ZFPM2, PTH1R, C4A, NTRK3, EFEMP1, CD84, SCD5, SLC9B2, FNDC4, MCEMP1, PTPRD, DPEP1, CHRDL1, RAB31, TPTE, MFAP4, CCDC8, ADAMDEC1, CADM3, HYAL1, ALOX5AP, MXRA8, GABRP, GATA5, C11orf96, CAMK2A, SPARC, PNMA8A, HTR2B, EIF5A2, AOX1, APOC2, ODAD2, BCHE, KCNK2, CD14, ITGA7, FOXF1, TENM3, CFI, SLC41A2, SUSD3, TNFRSF6B, LRRN2, ANXA5, PTGFR, COL18A1, MEOX2, SORCS2, RGS11, TMEM200B, APOE, GDF10, NTN1, FLNA, SCG2, SLC30A3, RUSC2, ST6GAL2, SLCO2B1, SOST, SSX2, ARHGAP20, FCER1G, PCDHGA12, MPP3, OSBPL6, RBP1, PMEPA1, RGS2, FMN2, SULF1, FMOD, P4HA3, MT1A, RECK, MCHR1, RAB23, GLT8D2, ABCB5, LRRN4, ANOS1, GPX3, ALDH1L2, TAFA5, MT1M, HHIPL1, PIWIL2, TLR8, THY1, CRYAB, ADAM23, ADAMTS14, C1QB, AGTR1, CPED1, LUM, CCL26, THBS2, SLC39A14, CDX1, NECAB1, MAP1A, ERMN, CCL19, SELENOM, SLC19A3, PLP1, ADGRG3, GLI2, COL8A1, OLFML3, CLIP3, TAGLN, HTRA1, NR4A1, RADIL, HOXD13, CACNA2D1, NOG, CNRIP1, PDZRN3, TCEAL2, GYPE, VSIG4, GAS6, RCN3, TMEM130, MMP2, ANTXR1, P3H3, LAMA2, KERA, EMP1, MRC1, PYCR1, HAS2, GAGE2A, TENT5B, LTF, WT1, COL6A6, NTNG1, GEM, GREM2, SHOX2, PKDCC, FSTL5, PDE4B, IGSF10, TMEM240, EVI2B, BICC1, TPM2, LMCD1, PTGER2, GNG4, VSTM2L, L1CAM, NUDT11, COL5A3, TGFB3, CLDN6, FBN1, LOXL2, ADAM19, HIC1, POPDC1, LMX1B, CMKLR2, EMILIN1, C1QTNF6, PCSK5, RFX8, MSRB3, PRRX2, BGN, NECAB2, TRPC1, FXYD6, BIN1, FAIM2, KCNK13, NNMT, IGFBP5, NXPH3, SYNM, COL6A2, RAMP1, MRGPRF, GAGE4, CEP112, HAND1, SLC12A8, RSPO4, FGFR1, CYP26B1, SERPINF1, OMD, F13A1, CCN5, HTR2A, PLAU, NEXN, CAVIN2, RBPMS2, RYR2, DCHS2, JAZF1, TREM1, AKT3, HTR1D, GRID1, CYTL1, GYPC, PCSK9, ITGA4, MS4A4A, IL17RD, PRICKLE1, PRDM5, SERPING1, AMPH, ITGAX, HSD17B6, CYP27A1, CYTIP, KCND2, TUB, MTCL3, ADAMTS15, TPSD1, CDO1, LY96, SCG5, PTHLH, TNFSF4, FAM20A, CES1, TIMP3, COL15A1, DCN, TMEM176B, CCIN, KATNAL1, UCHL1, CPA3, SSX4, ZCCHC24, SHISA9, POPDC2, JPH3, GULP1, KCNK12, CTHRC1, SDS, LRRK2, NCF2, MDGA1, HECW1, GAL, STON1-GTF2A1L, CORO6, PCP4, FAM133A, DAAM2, MEIS3, GNB4, PPEF1, VCAN, SIRPA, PCDHB5, NEGR1, MPEG1, TRPS1, TM4SF19, C1orf162, CDH2, DNM1, ADAMTSL3, KLF17, FBXO17, OSR2, PDE1B, ITGA5, MYL9, HAPLN4, PNMA6A, DRP2, TBX4, TM4SF1, RASGRF2, EVC, KIAA1755, ANKRD29, PCDH10, SCN3B, ITGA11, KCNQ5, PODN, GDF5, CD163, AXL, TNC, IGSF21, COMP, FOXD1, FGF5, CTAG1B, CNTFR, CHRD, TWIST1, NRXN2, KLHL4, COXFA4L3, SLITRK4, LRRC17, PTGER3, LOXL3, ZNF469, FBLN5, CAVIN3, PLXNC1, HSPB2, LRIG1, ELOVL4, TM6SF2, MYLK, F2RL2, CHSY3, GRIK5, LHX2, OGN, SMO, GJA5, LILRA6, FIBIN, AARD, SH3KBP1, HSPA12A, MKX, FMO2, HS3ST3A1, VSTM4, TYRP1, TPSAB1, YBX2, FGF1, MAP1B, CYBRD1, COL13A1, DOCK2, EFEMP2, HLF, PCDHGB6, HAVCR2, TMEM200A, GPC6, NEURL1, CNTN1, FBLN2, ADAMTS12, KCNMA1, EPHA3, C5orf58, PCSK1, C5orf46, CYS1, GREM1, FADS2, ITGB3, OAT, PTX3, EMP3, KCNJ8, MYOCD, GPR34, MARCO, PCDHA11, ECHDC3, NOTUM, GHR, RBFOX3, FN1, ITGBL1, NCKAP1L, PADI2, SOD3, LIPG, PTPRN, CPXM1, SFRP4, SEMA3D, CALD1, RFLNA, SPSB4, CD300C, CSF1R, GREB1, CLEC2L, RNF217, DSC2, RIMS4, COL6A1, CNTNAP2, SRGN, PCOLCE2, C1QTNF1, DEPP1, ECM1, KCNE4, SLA, LZTS1, LYVE1, C1R, SERPINE1, DUSP1, ARMH4, MSR1, HUNK, CFAP92, MELTF, CHRM2, RTN4RL2, PLCL1, VIM, WNT11, UBE2QL1, MITF, COL1A1, CHRNA1, ADORA3, KLF9, CCDC110, SCN1B, PHYHIP, RIMBP2, FBXO32, OSCAR, FTHL17, COPZ2, RAB42, SLC30A4, STXBP6, MPP1, ADIPOQ, CNTLN, SGCE, ADAMTS3, ANPEP, MOV10L1, RGMA, NT5M, ALPK2, SGCD, DPP4, FSTL1, ART4, DIXDC1, CALB2, MT2A, CD209, COL5A2, ZNF454, GGTA1, DKK2, SORBS1, MOXD1, FOLR2, CHST6, SLC4A3, WDR86, VCAM1, FERMT2, FFAR3, NAA11, SH3RF3, KLK4, ADD2, NR4A3, CRISPLD2, LOX, REEP1, RANBP3L, BAGE, TRIL, GAGE2D, XAGE1B, SLC22A3, PDE1A, NIBAN1, KDELR3, NRP2, SIGLEC10, TIMP2, PCOLCE, PDLIM3, C3AR1, AIF1, LY6H, PLSCR4, FAT4, PARVB, KANK4, STC2, EGR3, TMEM255A, IRF8, TMEM100, CR2, TUBB6, ELN, PLAUR, ATP10A, CXCL12, ST8SIA2, SPARCL1, INMT, FCN1, SPI1, CCDC80, INSYN1, ZNF521, PDGFRL, HEPH, DMRT3, PDPN, EVI2A, LILRB3, WNT2, ENPEP, TNS1, HOXC10, ARHGAP28, EPDR1, PAGE2B, ABI3BP, ASIC1, GLIS1, SELE, FAM43B, COX7A1, ICAM1, BACH2, PGM5, SOX10, DNAJB5, LIMS3, DDR2, B4GALNT1, CCN2, FOXP2, TCHH, GPR183, APBB1, GUCA1A, EDIL3, PILRA, CLEC4G, SYNPO2, FAXC, SLC16A1, CTSK, ANGPTL1, RELN, CASQ2, DERL3, GLIPR1, GAS7, SRSF12, FCGR2B, HCK, CXCL2, MFAP2, STON1, FCGR2C, MMD, GALNT16, ADGRD1, SLITRK3, GPRIN1, IL7R, C1QC, SSX1, ASB5, COL1A2, S100A10, C7, ANGPTL2, CCL2, WNT5B, FLNC, LAMP5, DIRAS1, PI15, HGF, CCDC102B, ARSI, GADD45B, CHST1, SFRP1, ADORA1, SPP1, PLN, MMP23B, FSD1L, NID2, CR1, MT1E, APLP1, MUC16, ARMC9, JAM3, TSPAN2, SPHK1, GALNT5, GPR37, STEAP4, CD38, APBB1IP, CLMP, COL6A3, DPT, RASD1, LHFPL6, SCRG1, PXDN, PRDM6, TBX5, SERPINA3, SPOCK1, ITGA1, COL3A1, NINJ2, DACT3, MFGE8, CEACAM4, MAGEL2, LEP, TGM2, DIO3, OLFML1, PLPP7, NEK6, SLC2A14, CYBB, TFEC, PLXDC2, TNFRSF19, GGT5, ISLR2, TWIST2, HSD11B1, C1QA, P2RX1, SGMS2, KCNK3, TPM1, ASPN, MMP11, CILP, TPSB2, RAB3IL1, GAP43, LILRB4, OLFML2B, MN1, FPR2, XG, CD248, ITGAM, TLL1, DTX1, FAM178B, SULF2, RNASE2, SUGCT, NCAM1, CD36, TRIM6, HSPA12B, CILP2, HSPB6, RARB, TREM2, HAND2, DTNA, PRRX1, TMEM169, CSF2RA, ECM2, LIMS2, SOX11, CHRDL2, SOBP, SFRP5, COL16A1, TMEM176A, MFRP, MZB1, ADAMTS2, PALM, ISM1, IGFL2, KIF26B, MRC2, DPYSL4, PDE5A, FCGR1A, GNAL, BCL2A1, DACT1, EGR1, PPP1R1A, GPR176, CGREF1, GFPT2, APCDD1L, CYP1B1, LGI2, VASN, PIK3AP1, EYA4, RASGEF1C, XPNPEP2, ITGB2, FGF7, THBS4, FAM180A, PCDHA12, SLC16A2, C5AR2, SIGLEC9, TNXB, COL5A1, CCL14, MEDAG, INHBA, PALM2AKAP2, DGKB, PNMA8B, CLEC11A, TMEM158, AOAH, MAMLD1, SPON2, PRTFDC1, ADGRA2, EFHD1, ADAM33, GATA6, ADRB3, ANXA6, AOC3, CYRIA, FAM110B, CPXM2, SLIT2, LEFTY2, GAGE1, SIGLEC6, UNC5C, NALCN, PRUNE2, CHI3L1, TYROBP, NKAIN4, CALHM5, SPEG, THSD7A, PPP2R2C, CT83, TBX18, ADAMTS16, PRELP, RBMS3, NUDT10, KCNJ12, DCSTAMP, CHST11, CPZ, LILRA5, KIRREL1, LRRC10B, CCN4, RGS20, APBA2, DEPDC7, MMP3, MRAS, MPP2, PLCXD3, SLITRK2, LILRB2, TPST1, FKBP10, MKRN3, SACS, THBS1, MXRA7, KCNMB1, PAPSS2, HMCN1, OSM, IFITM2, KIF26A, GLIPR2, STXBP1, VIT, ADAMTS10, ADAMTS18, RRAGD, PCBP3, LMOD1, PDGFRA, BAG2, LGALS1, IRAG1, HS3ST2, CTAG2, CERS1, CAV1, CNN1, HIF3A, LRRC25, IGDCC4, SMIM3, SPON1, NOX4, OLR1, EPSTI1, GLIS2, PALLD, SIRPB2, ANK2, FAP, IGLON5, F2RL3, MEST, DIPK1C, NGF, EVA1A, CAVIN1, ARSJ, TSHZ3, LSAMP, TRARG1, TMEM59L, LRFN5, SIGLEC1, SLC2A5, CD300LB, DPYSL3, FCGR2A, TCEAL7, ADRA2A, TNN, UNC5A, BRSK1, STRA6, SYPL2, SNAI1, STK32B, ETV1, CIDEC, FAM20C, MT1G, FLRT2, MYEF2, FILIP1, FCRL5, NLRP3, SCARF2, MMP17, NCAM2, RGS4, SOX30, CHST15, LY86, CMKLR1, S1PR3, GNAZ, F10, FNDC1, CMA1, PRPH2, AKAP6, COBL, JPH2, FCGR3A, MT1X, BDKRB1, NES, VNN1, BOC, CTSG, SCML2, ASPNAT, WIPF1, CSMD2, MMP9, HK3, FSTL3, RGS1, GDF6, RASL12, CDH19, COL8A2, COL12A1, AEBP1, TNFSF9, PAPPA, DSEL, RSPO3, SIGLEC5, NTNG2, MATN3, MS4A6A, ROR1, P2RY6, JAM2, IL6, PMP22, THEMIS2, TGFB1I1, JCAD, COLEC12, ARHGEF25, PID1, SGIP1, POSTN, ZNF676, ACOX2, CLIC4, PTN, PRKG1, TSPAN4, ECRG4, FILIP1L, SV2B, CCL21, CDON, BTK, IL2RA, ACSS3, HEG1, PDLIM2, SLAMF8, CERCAM, PCDHA6, DCBLD2, ADAM12, LTBP2, AQP9, ALPP, PDGFRB, DDIT4L, GSTM5, SGCA, ME1, ST6GALNAC5, CPNE8, RUNX1T1, RRAD, ST3GAL6, GLIS3, VENTX, SLC11A1, PDGFC, PSD, ISLR, NAP1L3, HS3ST3B1, PHYHD1, GAGE12D, ARL4C, ZNF385B, PRSS21, LRP1, MAOB, TGFBI, FHL1, STX2, SCT, LAMA1, SNED1, SIGLEC7, ZEB1, NRK, COCH, SYNDIG1, PPFIA2, CST2, GAGE12J, GXYLT2, SLC24A3, SLC2A4, FMO1, TMEM119, CLEC4E, SLC6A17, GRIA3, RSPO2, C5AR1, MXRA5, CEMIP, CPA4, DIAPH3, MYH11, RUBCNL, PROS1, LILRB5, UBE2E2, ZFHX4, LRRC2, CPM, FGF14, PODNL1, ST8SIA1, ZDHHC15, STUM, BCAT1, ZEB2, LRRC32, CSF2RB, PEG3, BNC2, MAGEC1, PDCD1LG2, CRLF1, MMP16, SNAP25, ROR2, NAV3, SRPX, DCLK1, NTM, DZIP1, ATP8B2, IGF1, DOCK11, NDN, CD180, PRND, CSDC2, ABCC9, GFRA3, HSPB7, SLC16A10, COL14A1, AS3MT, EDNRA, TMEM150B, DES, HEYL, XIRP1, GYG2, RASSF8, LAMA4, C1S, SLC7A7, CLSTN2, FBXL7, CAPN6, SVEP1, ADAMTS6, PCDH9, PTGDR, SHISAL1, PTGIS, RHOF, EPYC, SMOC2, PENK, EML1, CORIN, HTRA3, PDE3A, LRRC15, CCL18, PRR16, AHNAK2, SEMA3A, TNFAIP6, PRSS35, HAS1, FXYD1, ARHGAP31, GRP, ADGRE2, CCL11, STX1B, ACTG2, ADAMTS4, IGF2BP2, EYA1, CH25H, DOK5, PLXNA4, CPEB1, PLPP4, COL10A1, PLAC9, DEGS1, MAGEC2, POPDC3, SCN7A, MFAP5, HPSE2, RSPO1, RERG

Column: oncotarget-08-34534-s006.xlsx-BRCA-Symbol
Caption: Supplementary Table 7 presents the numbers of DE genes between highly-advanced and lowly-advanced cancers. **Supplementary Tables 8**
Genes (12): HS6ST3, SNCG, SRARP, SPDEF, LRRC26, MLPH, SCGB1D2, ADCY5, SPDYC, HBA1, TFF3, SAMD11

Column: oncotarget-08-34534-s006.xlsx-COAD-Symbol
Caption: Supplementary Table 7 presents the numbers of DE genes between highly-advanced and lowly-advanced cancers. **Supplementary Tables 8**
Genes (199): CDH23, PNCK, ATG9B, RTN4RL1, KLHL30, KLHL34, TCEAL2, LRRTM1, HEPHL1, ZBTB16, THRB, DSG3, GRIK5, DPYSL4, VSTM2L, PNMA6A, SLC7A14, GTF2A1L, LAMP5, RIPPLY3, CARD11, NPTX2, HSPB7, FREM1, DCHS2, SGCA, RNF112, BMP7, AKAP12, FMN2, IGF2BP1, NIPAL4, DIRAS1, PCDH20, GABRR1, CALB2, WNT10A, PNMA8B, KCNF1, ZNF606, ZNF853, ISLR2, SUGCT, NINL, MLF1, DTNA, PTPRN, IGFBP1, CLDN9, PDZD4, ZNF423, SLIT1, HOXA2, NEXMIF, CLMB, PCBP3, NAV3, ALPP, KCNG1, TMEM59L, KIF1A, MAP7D2, SLC4A3, CHD5, LY6G6C, KIF5A, MSLN, CRLF1, SNCG, GPM6A, HAP1, CRABP1, ADCY5, ARHGDIG, CST6, MMP17, FADS6, CERS4, HMCN1, NSG2, MROH7, HSPB8, LMOD1, COL9A3, PADI1, JPH2, GABRA3, CRABP2, PANX2, PCDHAC2, DLX5, TACSTD2, GALNT14, ARC, KCNK15, ALOX15, RBFOX3, PALM2AKAP2, MAMDC2, TCHH, APBB1, VGF, DACT3, ACTC1, BAIAP3, CYP4F8, MTERF1, ELF5, CAB39L, SYCP2, L1CAM, RIMS4, C6orf15, NTSR1, TNNC1, FNDC11, HCAR1, CAMK2B, FXYD1, ATRNL1, AHNAK2, SFRP5, NKD2, TUB, APCDD1L, LONRF2, GRP, CNTFR, SERPINE1, SUSD5, KANK4, STUM, CST2, CACNG4, C1QTNF12, UPK1A, PRG4, MAP6, GAP43, CDKN2A, PCDHA10, GNG4, CACNA1I, TNS1, SLC8A2, CATSPER1, GREM2, MYH11, CAPS, IGLON5, SYT1, PALM3, SEMA3D, CSDC2, ECHDC3, SAMD11, SSC5D, GRHL3, UPK2, PRKAA2, MAGED4B, TRIM9, HAND2, PIANP, SFTA2, PCP4L1, POPDC3, NACAD, STXBP5L, IGFL1, PAX7, EEF1A2, ECRG4, MMP11, TINCR, DLX3, NOVA1, NPR3, PLAG1, WASF3, GALNT16, KPNA7, PLXNB3, SCN5A, COL11A2, SCEL, SPEG, NPTX1, ZDHHC11, PCDHB6, VGLL1, LRRC4C, CRYAB, PCSK1N, PRELP, DKK1, H2BC18, HDGFL3, SLC30A2

Column: oncotarget-08-34534-s006.xlsx-HNSC-Symbol
Caption: Supplementary Table 7 presents the numbers of DE genes between highly-advanced and lowly-advanced cancers. **Supplementary Tables 8**
Genes (20): HAGHL, DOC2A, RPL39L, RHPN1, CBS, CCDC78, DNAAF1, SLC29A2, DDIT4, CCDC74B, HILPDA, PNCK, MLF1, H1-4, IZUMO4, NRTN, SLC16A10, MAST1, KREMEN2, CCDC74A

Column: oncotarget-08-34534-s006.xlsx-KIRC-Symbol
Caption: Supplementary Table 7 presents the numbers of DE genes between highly-advanced and lowly-advanced cancers. **Supplementary Tables 8**
Genes (576): TNFSF14, CCL5, TTYH1, MMP13, PDIA2, ANLN, PGLYRP2, PRAP1, LGALS4, ISG15, CACNG4, CDH15, GZMK, NTM, CD8B, GREB1L, SFN, TUBA3C, PDCD1, FOXP3, CPA4, GBP5, RARRES1, KISS1, IGDCC4, CCL19, NOD2, CFB, GDF10, IFNG, ANGPTL8, PI15, COL7A1, ADGRE1, SPINK1, ITPKA, PLTP, CD3D, UHRF1, PAEP, LBP, WNT7B, MFAP4, NECTIN4, GFPT2, IQGAP3, UBE2C, DLX4, CCN5, EMILIN1, APOC2, PKP3, ADAM12, MOCOS, LAT, FKBP10, SLC18A3, PRG4, C6orf141, SBSN, THBS2, ELAPOR1, LOX, NBL1, XCL1, MT2A, LHX2, SIT1, VGLL3, JSRP1, TRIB3, CYP1B1, PLXNB3, MARCO, MTTP, DLGAP5, PODNL1, CRYBG2, NKAIN1, CD19, ARMC12, SYNC, PRRX1, SYCE1L, CDCA7, TRPM8, TLCD1, EYA1, DUSP2, CXCR3, SH3BGRL3, SKA1, MAT1A, CST2, TNFSF12-TNFSF13, PSAT1, HMGA2, EGFL6, ITIH1, SNORC, FOXA1, LRG1, CIDEC, SPEG, CD70, GYG2, CCL21, FGA, SCNN1G, CREB3L3, PTPRH, CTSW, GPR84, ATP1A3, CXCL13, PSTPIP1, F2, CD7, HSD11B1, ZP1, KIF18A, TTK, ARX, FBN2, CCNA1, MMP9, KIF14, CCR8, IL1R2, E2F7, MUC17, SOCS1, EPHA10, CDHR4, CXCL5, ANXA8, CHRDL2, SAA4, MAGED4, TIGIT, PTPRCAP, VWCE, NELL2, CASP5, PTHLH, MEI1, MELTF, REG1A, CD3E, CLMP, IRF7, UNC93A, HAMP, C11orf86, UNC5A, ZFHX4, TMEM266, BIRC5, TIMP1, SLC7A7, STMN2, FDCSP, CENPE, SLC52A1, CXCL9, PKD1L2, ENPP1, BUB1B, PPP1R14D, EFNA5, PITX1, INSL3, C1R, PTPRZ1, FOXA2, PDGFRL, LUM, TUBA3D, TNFRSF9, MKI67, PCBP3, TPX2, PRRX2, EIF4EBP1, SPINK13, APCDD1L, TMEM158, GXYLT2, TTLL6, PADI3, MFAP5, KREMEN2, SLN, ZNF80, TSKU, ADAM8, HSD17B3, B4GALNT4, MSX2, SLPI, RUFY4, NKG7, DQX1, COL8A2, CLMB, POU2F2, BATF, PTTG1, CDCA8, MMP3, CD27, TPSG1, RYR2, PKMYT1, GJB4, ABTB3, NNMT, KIF4A, KIR2DL4, COL1A1, HP, HAPLN3, HPR, BASP1, SHOX2, AURKB, HOXA13, CALHM6, ZNF683, OASL, ASB2, TMEM92, IL2RG, APOC1, SPHK1, APOC3, PYCR1, STRA6, SLC38A5, JAKMIP1, GPR68, PLK1, AQP9, FABP6, RFLNA, COL10A1, TEX15, SLITRK2, ADGRG3, ADAM33, NMU, ZIC5, NICOL1, FGG, LRRC15, KCNK17, LRRC4C, TGFBI, GJB2, MDK, KRT25, IL21R, SPOCD1, TK1, MYEOV, NEIL3, NUDT11, TENM3, EPS8L3, RTP3, CPNE7, APBA2, APOBEC3H, FGF5, SERPINF1, MISP, MTFR2, JAK3, SRPX2, OTOF, CCDC74A, RAD54L, HOXB13, GTSE1, STEAP3, SERPINA3, MXRA8, CDCA3, LGALS12, FLNC, CD79A, PPP1R1A, MYBL2, TNNT1, CPZ, MNX1, BCL2A1, GPRC5A, CARMIL2, HLA-DOB, SPOCK1, CCL20, CARD14, KIF18B, ZNF365, CD2, CEMIP, ACHE, PI3, SPIB, PYCARD, SAA2, OTX1, HTR3A, SLC12A8, MUC12, LAG3, WNT4, DERL3, CDC20, SKA3, PTK6, PTGDS, DNAAF3, NCAM2, PSORS1C1, PTPRN, SMIM3, APOL1, PPP2R2C, SCG2, KIF20A, KDELR3, PPDPFL, CARD11, UGT1A10, FABP7, DEPDC1, CYP2C9, LRP8, TLCD3B, TFAP2A, WT1, FCHO1, KCNG1, FHL2, TMEM45A, IGF2BP2, REG3G, HJURP, CYP4F2, COL5A1, MFSD2A, SPDEF, NTNG2, TBX18, CSTA, BARX1, TMPRSS6, IL6, SEMA3A, FAM151A, MT1G, PITX2, SCRG1, NFE2L3, ISLR, SCNN1B, KCNN4, PRIMA1, REG1B, CTHRC1, LAMP5, TREM1, SP140, DUSP9, CCNB2, NDC80, FKBP11, H3C4, CDC25C, CHRDL1, COMP, NIPAL4, PMCH, CYP24A1, SLA2, CCNO, UCN2, NEB, EN2, FOXM1, SOX11, CFAP47, CD72, ITIH3, BUB1, LAIR2, KRT6A, PRSS3, KRT19, PLAUR, INHBE, KIF2C, SLC7A5, KNDC1, LRRN4CL, PANX2, AIM2, HCST, CPN2, ZBP1, TM4SF19, MUC13, ANXA8L1, GZMA, PRDM8, CEP55, TROAP, NKAIN4, DNER, NCAPG, TRIM36, AKR1B10, IGF2BP3, CENPF, TBC1D3G, TBC1D10C, XCL2, BAAT, MZT2A, TRIM54, POU2AF1, CAMK2N2, MAGED4B, APOH, ATP8B3, CRP, KRT5, SFRP2, POLQ, ZIC2, TUBA3E, IRF4, DNAJB13, GSG1, WFDC10B, CD8A, MMP12, SULT2B1, BEND6, TF, GSDMB, AMH, PRSS53, CLVS1, DGKG, CERCAM, PTPN7, GPR15LG, RNASET2, MT1X, OSR2, NPY4R, MSC, TNFSF13B, CRABP2, SLCO5A1, ACTN2, MELK, PRAME, PPEF1, ADGRB1, SP5, ADAMTS14, NPC1L1, VASH2, NPTX2, PIMREG, C1QL1, PLA2G2A, C2, C19orf33, GLI1, CILP2, ADAMDEC1, EME1, UGT1A3, TRIP13, SIRPG, ITIH4, F10, C9, PLA2G2D, IGFN1, GRIK4, SLC17A9, FCRL5, NUF2, COL16A1, SAA1, CCL11, MAGEL2, C5orf46, IL20RB, CTLA4, ASPM, FAM20A, ASIP, LTB, MAP4K1, MMP17, IBSP, FCGR1A, TNFSF9, FGB, PLEKHS1, SFRP4, STRIP2, FAP, GREM1, P4HA3, TOP2A, PTGES, COL11A1, IRX6, DMRT3, TNFRSF18, PNCK, LHX8, CENPA, ANKRD22, HAPLN1, PGF, ACAN, ADGRB2, ONECUT2, SH2D2A, KIAA1755, NCAM1, CILP, ARSI, C1S, H2AC8, ACAP1, SIX2, ZBED2, RRM2, PLPPR4, FZD10, RGS17, TICRR, KCND2, TNFRSF6B, KRT15, HTRA4, UCHL1, NEK2, DLK2, FASLG, RGS20, GAD1, CYP4F11, CP, TNIP3, MT1F, LTA, NUMBL, RNASE2, CHI3L2, JCHAIN, VSTM2L, IGFBP1, COL22A1, MZB1, WFDC5
